Gene lists read by software from the paper's tables and supplementary files (Rummagene). Names were converted to human gene symbols, whatever the organism studied; row order is not kept.

Genes (890): AAMDC, AARS1, AATF, ABHD15, ABHD17C, ABLIM2, ABR, ABTB2, ACACA, ACACB, ACAD10, ACLY, ACOT11, ACSS1, ACSS2, ACVR1, ACVR1B, ADAR, ADCY1, ADCY5, AGAP1, AGK, AGO1, AGPAT3, AHNAK, AKAP1, AKAP3, AKIRIN1, ALDH18A1, AMBRA1, AMIGO1, AMMECR1L, AMOTL2, ANGEL1, ANKFY1, ANKRD11, ANKRD17, ANKRD40, ANKRD52, ANKRD53, ANKS1A, ANO7, AP1G1, AP2A2, AP2B1, APP, AREL1, ARF3, ARHGAP17, ARHGAP19, ARHGAP21, ARHGAP32, ARHGAP35, ARHGEF11, ARHGEF33, ARID1A, ARNT, ARSJ, ASAP3, ASB1, ASB8, ASPNAT, ASXL1, ATF7, ATG9A, ATIC, ATMIN, ATP1A1, ATP2A2, ATP2B4, ATPAF1, ATXN1L, ATXN2, ATXN7L1, AUTS2, B4GALT1, BABAM2, BAHCC1, BAZ1A, BAZ1B, BAZ2A, BCL2L2, BCL9, BCL9L, BCOR, BCORL1, BECN1, BEND3, BLTP2, BMP8B, BMS1, BRCC3, BRD7, BRPF3, BRSK2, BSCL2, BSDC1, BTN2A1, C14orf93, C17orf67, C19orf44, C1orf216, C1orf226, C2CD3, C6orf89, CABIN1, CACNB3, CAND2, CARMIL1, CASC3, CASZ1, CBL, CBLN1, CC2D1B, CCAR1, CCDC134, CCDC43, CCDC87, CCDC88C, CCDC93, CCNB3, CDC42BPB, CDH1, CDH4, CDK12, CELF1, CELSR3, CEP104, CEP164, CERK, CES2, CFDP1, CHD3, CHD6, CHD7, CHD8, CHFR, CHML, CIRSR, CLASP1, CLCN6, CLIP1, CMIP, CMTR1, CNNM3, CNNM4, CNOT11, CNP, CNTNAP1, COG1, COG4, COG7, COG8, COPA, COQ7, CPT2, CRACR2A, CRAMP1, CRCP, CREBBP, CRK, CRTC3, CSRNP2, CSTPP1, CTC1, CTCF, CTDSP2, CTNS, CUL9, CUX1, CWC22, CWC25, CYB561D1, CYP51A1, CYTH1, DAG1, DCAF1, DCAF5, DCAF7, DCTN1, DDB1, DDI2, DDX19A, DDX19B, DDX24, DDX42, DDX46, DDX52, DENND2B, DENND5A, DGAT2, DHCR24, DHDDS, DHODH, DHRS11, DHTKD1, DHX38, DHX8, DIAPH1, DIDO1, DIS3L2, DISP2, DLG3, DLG5, DLX3, DMBX1, DNAAF9, DNAJC11, DNAJC14, DNAJC16, DNAJC7, DNMBP, DNMT3A, DSTYK, DUS2, DUSP3, DYNC1H1, DYNLL2, EARS2, EDC4, EEF2K, EFL1, EHF, EIF3A, EIF3C, EIF3L, EIF4ENIF1, EIF4G3, EIF5B, ELMO2, ELOA, EMID1, EP300, EP400, EPB41L1, EPHA4, EPPK1, ERC1, ESRP2, ESYT1, ETV3, ETV6, EVC, EXOC2, EXOC7, EXOSC10, EXOSC6, EYA3, FAM117A, FAM168A, FAM168B, FAM222B, FAM240C, FAM76A, FARP2, FAT1, FBH1, FBN3, FBXO21, FBXO31, FBXO42, FBXO7, FBXW8, FGFBP3, FGGY, FHIP1A, FLCN, FLNA, FLNB, FNDC5, FOXC1, FOXJ2, FOXJ3, FOXO3B, FOXO4, FZD8, GALNT6, GATAD2B, GBA2, GBF1, GCC1, GEMIN5, GFOD2, GGA3, GGNBP2, GLG1, GMEB1, GNB1, GOLGA2, GOLGA3, GOLGB1, GOLPH3L, GON4L, GORASP2, GOSR1, GOSR2, GPAT4, GPATCH8, GPBP1L1, GPHRA, GPN2, GPR157, GPR37, GRB10, GRB2, GRIN2C, GSE1, GSPT1, GUCD1, H6PD, HDAC4, HDLBP, HEATR6, HECTD4, HERC2, HGSNAT, HIF1AN, HINFP, HIVEP1, HIVEP2, HMGN5, HMGXB3, HNRNPH2, HNRNPU, HOXA2, HP1BP3, HPS4, HSPG2, HUWE1, IBA57, ICMT, IFT54, IGF2, IGF2R, IL17RA, IL36R, INAVA, ING2, INO80, INTS2, INTS3, INTS4, IQSEC2, IRF2BP2, IRF2BPL, IRGQ, IST1, ITFG1, ITPR3, IVD, IWS1, JADE2, JADE3, JRK, KANSL3, KAT7, KATNIP, KCNC4, KCND1, KCNQ4, KCNS1, KCTD10, KCTD2, KDM2A, KDM4A, KDM5B, KDM5C, KHNYN, KIAA1217, KIF1B, KIF3B, KIFAP3, KLF13, KLF3, KLHL18, KLHL29, KLHL36, KMT2D, KPNA6, KPNB1, KSR1, LAMC1, LARP1, LARP4B, LARP7, LARS2, LASP1, LDLRAP1, LGALS8, LMLN, LMTK2, LONP2, LRAT, LRRC3, LRRK1, LUC7L2, LUZP1, LZIC, MADD, MAGEE1, MAML1, MAN2A2, MAP10, MAP1A, MAP2K4, MAP3K5, MAP4, MAP4K4, MAP7D2, MAPK4, MAPT, MARCKSL1, MAVS, MBTPS1, MCCC2, MCF2L, MCIDAS, MCTS1, MEAF6, MECP2, MED1, MED12, MED14, MEF2D, MEIS2, METTL16, MEX3A, MFHAS1, MFN2, MGAT3, MIDEAS, MIEF1, MKNK1, MKRN1, MKS1, MLEC, MLLT6, MLXIP, MMS19, MON1B, MORN1, MSL1, MTF1, MTMR4, MTNAP1, MTOR, MTSS2, MTUS2, MVB12B, MYCBP, MYLK4, MYO18A, MYO1D, MYO1E, MYO5B, NACC2, NARS2, NBR1, NCBP3, NCKAP5, NCOA3, NDEL1, NDST1, NEFH, NEK9, NF2, NFATC1, NFIC, NFIX, NFRKB, NFYA, NIPAL3, NKAP, NLK, NMNAT1, NMT1, NOL9, NOLC1, NOM1, NOP14, NOP9, NPHP4, NRDC, NRF1, NSD1, NSF, NSRP1, NSUN4, NT5DC3, NUDT7, NUDT9, NUP98, NVL, NYNRIN, OSBP, OSBPL2, OTUD7B, PAAF1, PACSIN1, PACSIN2, PAFAH1B1, PAGR1, PARN, PAXIP1, PCGF2, PCNT, PCSK6, PDCD11, PDPR, PDXK, PER2, PER3, PEX12, PEX26, PFKFB3, PGRMC1, PHACTR4, PHAF1, PHC1, PHF12, PHF21A, PHF8, PHKA1, PHKA2, PHKB, PI4KA, PIAS3, PIGM, PIGV, PIK3C2B, PIK3R3, PIP4K2B, PIP4K2C, PITHD1, PITPNA, PITPNM2, PITPNM3, PITRM1, PJA1, PKP4, PLA2G4D, PLEKHG2, PLEKHM1, PNPO, PNRC2, POGK, POGZ, POLR1A, POLR3A, POLR3E, POM121, POU2F1, PPFIA1, PPFIBP2, PPIG, PPIP5K1, PPL, PPP1R13B, PPP1R26, PRDM15, PRDM2, PRDM4, PRMT7, PROSER1, PRPF8, PRRC2C, PSD4, PSKH1, PTCD1, PTPN1, PTPN11, PTPN13, PUM1, PVR, R3HDM2, RAB11FIP4, RAB15, RAB2B, RAB5B, RABEP1, RAD51D, RAD54L2, RALBP1, RANBP10, RAP1GAP2, RAPGEF1, RASGEF1A, RASGEF1C, RASSF10, RBBP4, RCAN3, RCN1, RERE, RETREG3, RFFL, RGP1, RIPOR1, RMDN3, RNF121, RNF135, RNF157, RNF185, RNF19B, RNF214, RNF225, RNF24, RNF32, RNF43, RPL22, RPRD2, RREB1, RRN3, RRP1B, RRP8, RSRC2, RTL10, RTL6, RTN3, RUNDC1, RUSC2, SAP130, SBDS, SBK1, SCAF4, SCO1, SCRN1, SEC14L1, SEC14L5, SEC16A, SEC24C, SEPTIN8, SERGEF, SETD5, SETDB1, SF3A1, SF3B3, SFSWAP, SH3BP2, SH3PXD2A, SIK3, SIMC1, SIPA1L1, SIX1, SIX4, SKI, SLC20A1, SLC22A23, SLC23A2, SLC25A14, SLC25A44, SLC35E1, SLC35E2B, SLC35F6, SLC37A3, SLC37A4, SLC39A11, SLC41A1, SLC45A3, SLC45A4, SLC67A2, SLC6A6, SLC7A6OS, SLC9A7, SLC9A8, SLTM, SLX4, SMARCAL1, SMARCC1, SMARCC2, SMC1A, SMCR8, SMG6, SMIM10L2A, SMIM38, SMURF1, SNAP29, SNIP1, SNN, SNRNP200, SNRPD3, SNX19, SNX27, SNX33, SOBP, SOCS7, SOX4, SP1, SP140L, SPECC1L, SPEN, SPTAN1, SRGAP2, SRP68, SRR, SRRD, SRRM1, SRRM2, SRSF1, SRSF4, SS18, SSH1, ST3GAL1, STAG3, STAT2, STAT3, STAT6, STIM1, STK38, STRIP1, STX6, SUFU, SUPT6H, SUSD6, SUZ12, SVIL, SYF2, SYNJ2, SYNM, SZT2, TACC2, TAF15, TAF3, TAF4, TAF8, TANGO2, TANGO6, TARS3, TBC1D10A, TBC1D16, TBC1D8, TBC1D9B, TBCD, TCAF1, TCEAL3, TCF20, TECPR2, TERF2, TERF2IP, TFIP11, TGFBRAP1, THEM4, THOC2, THOC5, THRA, THRAP3, THSD4, TLCD2, TLK2, TLN1, TM9SF1, TMEM120B, TMEM127, TMEM131, TMEM164, TMEM248, TMEM25, TMEM8B, TMTC4, TNFRSF21, TOB2, TOP1, TP53BP2, TPCN2, TPPP, TPR, TRAF3, TRAFD1, TRAK1, TRAM2, TRAPPC9, TRIM44, TRIM56, TRIM58, TRRAP, TSHZ1, TSPYL5, TTC7A, TTLL4, TUG1, TXLNA, TYW1, UBE2A, UBE2H, UBE3B, UBE3C, UBE4B, UBFD1, UBIAD1, UBN1, UBP1, UBQLN2, UBR4, UGGT1, UNKL, UPF2, URB1, USP10, USP22, USP30, USP36, USP48, USP7, USP9X, UTP3, VAV2, VCL, VGLL4, VHL, VPS26B, VPS35, VPS39, VPS45, VPS4A, VPS53, VSIG10, WASHC2A, WDR33, WDR59, WDR82, WDTC1, WHAMM, WIPF2, WNK1, WNT3, WWOX, WWP2, XPNPEP3, YARS1, YLPM1, YTHDC1, YTHDF1, YTHDF2, YWHAH, YY1AP1, ZBED4, ZBED8L, ZBTB3, ZBTB40, ZC3H13, ZC3HAV1, ZCCHC14, ZCCHC2, ZCCHC8, ZDHHC14, ZDHHC3, ZDHHC5, ZDHHC7, ZFAT, ZFP36L1, ZFTA, ZFYVE1, ZFYVE26, ZHX2, ZKSCAN1, ZKSCAN5, ZMIZ1, ZMPSTE24, ZMYM3, ZMYND8, ZNF142, ZNF174, ZNF263, ZNF3, ZNF318, ZNF319, ZNF362, ZNF394, ZNF398, ZNF418, ZNF516, ZNF532, ZNF592, ZNF609, ZNF618, ZNF629, ZNF664, ZNF689, ZNF697, ZNF70, ZNF746, ZNF766, ZNF830, ZNF853, ZNRF1, ZNRF3, ZSCAN2, ZSCAN22, ZSCAN25, ZSCAN32, ZZEF1
Column: 13062_2025_598_MOESM2_ESM.xlsx-Table_S8-clst_4

Genes (515): ABCC1, ABCF3, ABCG1, ABHD10, ABHD17B, ABHD6, ABI1, ACAP2, ACP3, ACTL6A, ACTRT3, ADAM17, ADAMTS1, ADD2, ADD3, ADH5, ADRA2B, AFF2, AHSG, ALDH1L1, AMER1, ANAPC13, AOPEP, APOBEC3F, APPL2, ARHGAP24, ARHGAP28, ARHGEF25, ARHGEF26, ARHGEF28, ARHGEF35, ARHGEF5, ARL10, ARL13B, ARL6, ARL8B, ARMC8, ARMCX2, ARMCX6, ARMH4, ASAP2, ASTE1, ATG3, ATP11B, ATP13A3, ATP2C1, ATP6AP2, ATP6V1A, ATP8B1, ATR, ATRNL1, B3GALT1, B3GLCT, B3GNT2, B3GNT5, BACH2, BAG3, BCAS3, BCAS4, BCL6, BDH1, BDNF, BEX2, BEX3, BEX4, BEX5, BFSP1, BLOC1S2, BORCS5, BTBD10, C19orf81, C1D, C21orf91, C2orf42, CACHD1, CACNA1B, CACNA2D1, CASK, CBX6, CCDC136, CCDC50, CDC42SE1, CDV3, CEP19, CEP63, CEP70, CEP97, CERS6, CHCHD6, CHIC2, CHST14, CILK1, CLCN2, CLDN20, CLDND1, CLIP4, CNBP, CNNM1, COA6, COLEC10, COLGALT2, COMMD2, COMMD8, COPB2, CORO2A, CPA2, CPXM2, CRADD, CREB5, CRPPA, CRTAP, CXADR, DBI, DBR1, DCC, DCUN1D1, DGKG, DGKH, DHX36, DIP2B, DIPK1A, DLG1, DNAJA4, DNAJB11, DNAJC13, DNAJC19, DRC9, DTNB, DYNC1I1, DYNLT2B, DZIP1L, EAF2, EEFSEC, EEPD1, EHD3, EHHADH, EIF1, EIF2A, EIF2B5, EIF4A2, EIF4G1, EIF5A2, ELF4, EML1, EML6, ENHO, EPN3, ERC2, ERMP1, ETNK2, ETV2, EXOC6B, EXOSC7, EXT2, EYA1, F11R, FAH, FAIM, FAM117B, FAM131A, FAM135A, FAM162A, FAM20B, FAXC, FBXO45, FEM1B, FEZF1, FGF12, FGF2, FKBP9, FOXO1, FTCDNL1, FUNDC1, FXR1, FYTTD1, GABARAPL1, GALNS, GALNT1, GALNT3, GAN, GFM1, GID4, GK5, GNA13, GNAL, GOLIM4, GPR137B, GPR27, GRHL1, GRHL2, GSK3B, GSTO1, GTPBP8, GYG1, HACD2, HDGFL3, HECA, HK1, HOGA1, HPS3, HPSE, HSPBAP1, IFT122, IMPACT, IPPK, IQANK1, IRAK4, ITGB5, ITPRID2, JAKMIP2, JARID2, JOSD1, JPH1, KCNE3, KCNJ2, KCNK1, KCNMB2, KDSR, KLHL24, KPNA1, KPNA4, LAMP2, LANCL1, LEF1, LHFPL7, LIN7A, LINS1, LMX1B, LNP1, LNX1, LONRF1, LPCAT3, LRCH3, LRFN1, LRRC28, LRRC58, LSG1, LYSMD4, MAGEF1, MAGEH1, MAGT1, MALT1, MANSC1, MAP1B, MAP1LC3B2, MAP3K13, MAPRE3, MB21D2, MBD4, MCCC1, MEGF10, METTL24, MEX3C, MFN1, MFSD1, MICAL3, MID1, MLF1, MMAB, MPIG6B, MREG, MRPL47, MRPS22, MSL2, MTCL1, MTMR1, MXI1, MYCL, MYNN, MYO5A, NAA50, NALF2, NAV1, NCBP2, NCBP2AS2, NCK1, NDFIP2, NDUFB4, NDUFB5, NFE2L1, NGF, NGRN, NHSL1, NLGN1, NMD3, NPC1, NRXN2, NSMAF, NSUN3, NTPCR, NUPR2, NXPE3, OPA1, OPRK1, OSBPL11, OXGR1, PAK2, PALLD, PAPOLG, PAPPA2, PARD3, PARL, PCDHB10, PCDHB11, PCDHB12, PCDHB13, PCDHB14, PCDHB16, PCDHB2, PCDHB7, PCDHB8, PCDHB9, PCNP, PCYOX1L, PCYT1A, PCYT1B, PDCD10, PGAP1, PGAP2, PHEX, PHLPP1, PIGN, PIGX, PIGZ, PIK3CA, PIK3CB, PIK3R4, PLAAT1, PLCB4, PLEKHA1, PLEKHA2, PLEKHD1, POGLUT1, POLR1D, POLR2H, POMZP3, POU2AF3, PPARGC1B, PPFIBP1, PPM1L, PPP1CB, PPP1R2, PRCP, PRELID2, PRKCI, PRKG2, PRR5L, PRRG3, PSMD2, PSTPIP2, PTPRD, PTPRS, QTMAN, QTRT2, RAB12, RAB30, RAB40B, RAB6B, RABL3, RADX, RALB, RARB, RBM11, RBMXL1, RBP7, RCAN1, RCN2, REEP1, RELL1, RGS9, RIOK3, RIOX2, RMC1, RMND5A, RMP64, RNF13, RNF168, RNF217, RNF227, RNF6, RNF7, RPL22L1, RPL35A, RPN1, RRAGB, RSRC1, RYK, SACK1G, SBSPON, SCARA3, SDK1, SEC22A, SEC62, SELENOT, SEMA4F, SEMA6A, SENP2, SENP5, SEPTIN10, SERP1, SERPINI1, SERTAD2, SERTM1, SGCG, SHROOM2, SIPA1L2, SLC25A36, SLC2A12, SLC30A3, SLC30A4, SLC33A1, SLC35A5, SLC35E4, SLC35F3, SLC35G1, SLC49A4, SLC51A, SLITRK3, SMAD3, SNCAIP, SNX4, SOX13, SOX5, SOX6, SPAST, SPOCK3, SPRYD7, SRGAP3, SRPRB, SSBP2, SSR3, ST6GAL2, STAG1, STON1, STOX2, STPG1, STXBP6, SYN2, SYT14, TACR2, TBC1D23, TBCCD1, TBL1X, TBL1XR1, TBX3, TCEAL2, TCEAL8, TCEAL9, TCF15, TCF4, TET3, TFDP2, TFRC, TIMMDC1, TMCC1, TMCC3, TMEM14A, TMEM17, TMEM185A, TMEM221, TMEM260, TMEM39A, TMEM41A, TMEM44, TMEM64, TMTC3, TNFAIP1, TNNI3, TOMM70, TOR3A, TPRA1, TRA2B, TRIB2, TRIM35, TSBP1, TSC22D2, TSHZ2, TSPAN14, TTC23, TUB, TWSG1, TXNRD3, UBA5, UBC, UBXN7, UIMC1, ULBP1, USP31, USP46, VCF2, VLDLR, VPS4B, VPS8, VWA5B2, WASF2, WDFY2, WDPCP, WDR41, WDR47, WDR53, WDR5B, WIPF3, WIPI1, WWTR1, YEATS2, ZBTB11, ZBTB38, ZDHHC19, ZMAT3, ZNF148, ZNF18, ZNF436, ZNF639, ZNF658, ZXDC
Column: 13062_2025_598_MOESM2_ESM.xlsx-Table_S8-clst_5

Genes (1106): AAAS, AAMP, AAR2, AARS2, ABCB9, ABCC10, ABCD1, ABHD12, ABHD17A, ABHD8, ACD, ACIN1, ACO2, ACOT8, ACTA1, ACTMAP, ACTR1B, ACTR5, ADARB2, ADAT3, ADCK1, ADGRB2, ADGRG1, ADGRL1, ADM2, ADM5, ADRA1D, ADRM1, ADSS1, AGAP3, AHDC1, AIFM1, AKAP8, AKAP8L, AKT1, ALAS1, ALDH16A1, ALG12, ALKBH5, AMH, AMPD2, ANKRD13D, ANKRD65, ANKRD9, ANO8, ANP32A, AP1B1, AP1M1, AP3D1, AP5B1, AP5S1, AP5Z1, APBA2, APBA3, APMAP, ARAF, ARAP1, ARAP3, ARFGAP2, ARHGAP1, ARHGAP27, ARHGDIA, ARHGEF18, ARHGEF19, ARID3A, ARID3B, ARL2BP, ARMC5, ARMC7, ARSA, ARVCF, ASCC2, ATG13, ATG2A, ATN1, ATOSB, ATP13A1, ATP13A2, ATPAF2, ATRIP, ATRN, ATXN2L, ATXN7L2, ATXN7L3, ATXN7L3B, B3GNT9, B4GALNT3, BAHD1, BAIAP2, BANP, BAP1, BBS5, BCAR1, BCKDK, BCL3, BCL7A, BCR, BEGAIN, BET1L, BICDL1, BORCS6, BRAT1, BRD1, BRD2, BRD4, BRF1, BRPF1, BRSK1, BSG, BTBD2, BTBD6, C11orf24, C11orf68, C17orf100, C17orf113, C19orf25, C1orf115, C1orf35, C22orf39, C2CD2L, C2CD4C, C6orf132, C6orf136, CA11, CABLES2, CACTIN, CAMK2B, CAMKK1, CAMKK2, CAMSAP3, CAMTA2, CAPN1, CARD10, CARM1, CASKIN1, CASKIN2, CASP2, CBARP, CBFA2T2, CBX4, CC2D1A, CCDC102A, CCDC120, CCDC142, CCDC22, CCDC28B, CCM2, CD276, CD2BP2, CDAN1, CDC34, CDC37, CDC42BPG, CDC42EP1, CDC42EP4, CDIP1, CDIPT, CDK18, CDK5RAP1, CDR2L, CELSR1, CENPB, CEP170B, CEP250, CES3, CHD4, CHERP, CHID1, CHPF, CHPF2, CHST10, CHST12, CLBA1, CLCN7, CLIP2, CLK3, CLSTN3, CLUH, CNN2, CNOT12, CNTROB, COASY, COMT, COPG1, COPS7B, CORO1B, COX10, CPNE2, CPSF7, CRELD2, CRMP1, CROCC, CRTC1, CS, CSK, CSNK1E, CSNK1G2, CSNK2A1, CSTF1, CTDP1, CTF1, CTIF, CTSA, CTTN, CUEDC1, CXXC1, CYB5R3, DAGLA, DAGLB, DAPK3, DAZAP1, DBN1, DBNL, DCAF15, DCAF4, DCAKD, DCPS, DDR1, DDRGK1, DDX23, DDX27, DDX51, DDX54, DEAF1, DEF6, DENND4B, DEPDC5, DGCR2, DGCR6L, DGCR8, DGKQ, DGKZ, DHX30, DHX33, DHX34, DHX37, DKKL1, DLG4, DLGAP4, DLX4, DMTN, DNAAF10, DNAJC5, DNM2, DOCK6, DOHH, DOT1L, DPF2, DPH1, DPP9, DRD4, DRG2, DTX2, DTX3, DUS3L, DUSP8, DVL2, EBF4, ECE1, EDC3, EDEM2, EEF2, EEIG1, EFNB3, EGR4, EHBP1L1, EIF1AD, EIF2B4, EIF4H, ELAC2, ELAVL1, ELL, EML3, ENTPD2, ENTPD6, EPHB4, EPS15L1, ERCC3, ERGIC3, ESPN, ESPNL, ESRRA, ESS2, ETV4, EVI5L, EVPL, EWSR1, EXTL3, FADD, FAM110A, FAM151A, FAM171A1, FAM171A2, FAM219A, FAM50B, FAM53B, FAM90A1, FASN, FASTKD5, FBF1, FBRS, FBRSL1, FBXL12, FBXL14, FBXL18, FBXL19, FBXO10, FBXO41, FBXW4, FHIP1B, FKBP1A, FLII, FLOT2, FLYWCH1, FNDC10, FOXK1, FOXO6, FRAS1, FRAT2, FRMD8, FSTL4, FTSJ3, FURIN, FUS, FXR2, FZD2, FZR1, GAA, GALNT18, GALNT2, GAR1, GATAD2A, GCN1, GDF11, GDI1, GEMIN4, GGT7, GIT1, GMEB2, GNA11, GNAS, GNG13, GORASP1, GPKOW, GPR108, GPR137, GPR143, GPR153, GPSM1, GPT2, GRAMD4, GRB7, GRIK5, GRIPAP1, GRK2, GRK6, GRN, GSN, GSTT2B, GTF2F1, GTF2IRD1, GTF3C1, GTPBP1, GTPBP3, GYS1, H1-0, HCFC1, HDAC5, HDAC6, HDAC7, HDGFL2, HELZ2, HES4, HEXIM1, HGS, HIC2, HIP1R, HIRA, HIRIP3, HMG20B, HNRNPA0, HNRNPA1, HNRNPA1L2, HNRNPA2B1, HNRNPA3, HNRNPD, HNRNPH3, HNRNPM, HNRNPUL2, HOOK2, HOXD3, HOXD4, HPCA, HPS1, HSD11B1L, HSD11B2, HTATSF1, IDH3B, IER2, IER3, IFNLR1, IFT140, IGF1R, IGHMBP2, IGSF8, IKBKE, IKBKG, ILF3, IMPDH1, INF2, INPP5J, INPP5K, INPPL1, INTS1, INTS15, INTS5, IP6K1, IPO13, IQCE, IRAK1, ISYNA1, ITFG2, ITPA, ITPK1, ITPKB, JAG2, JUND, KAT14, KAT5, KAT8, KATNB1, KCNH2, KCTD17, KCTD5, KDM2B, KDM4B, KDM6B, KDM8, KHSRP, KIAA1671, KIF1C, KIF26A, KLC2, KLF16, KLHL22, KLHL26, KMT2B, KRABD3, KRI1, L3MBTL2, LAMA5, LAMP1, LARGE2, LAS1L, LDB1, LDLR, LEMD2, LENG9, LETM1, LGR6, LIMK1, LINGO1, LIPE, LLGL1, LMF2, LMNA, LONP1, LPAR2, LPCAT4, LRCH4, LRFN3, LRP3, LRP5, LRRC41, LRRC61, LRRC75B, LRWD1, LSM14B, LSS, LTBP3, LTBP4, LTO1, LYNX1, LZTR1, LZTS2, MAFF, MAFK, MAGED1, MAP1LC3A, MAP1S, MAP2K2, MAP2K3, MAP2K7, MAP3K10, MAP3K11, MAP3K4, MAP3K6, MAP4K2, MAPK3, MAPK7, MAPK8IP1, MAPKAPK2, MARCHF9, MARK2, MAST2, MAU2, MAZ, MBD1, MBD3, MBD6, MBLAC1, MCOLN1, MDC1, MED15, MED16, MED24, MED26, MED9, MEGF8, MEN1, MEPCE, MESP2, METAP1D, MEX3B, MEX3D, MFSD12, MID1IP1, MIDN, MIER2, MIMS2, MINK1, MKNK2, MLLT1, MMP17, MNT, MOB2, MOB3A, MOGS, MON1A, MORC2, MOV10, MPI, MPND, MRI1, MRM1, MRPS26, MRPS5, MRTFA, MTA1, MTCL2, MTG2, MUS81, MVD, MVK, MYBBP1A, MYH14, MYH9, MYO1C, MYO9B, NAA40, NAB2, NACC1, NAIF1, NCDN, NCK2, NCKAP5L, NCKIPSD, NCLN, NCOA5, NCOA6, NCOR2, NDUFA10, NDUFA11, NDUFS7, NDUFV1, NECTIN2, NELFA, NEO1, NEURL4, NFS1, NFYC, NHSL3, NINL, NLGN2, NLRX1, NOC4L, NOL6, NOTCH1, NOTCH3, NPLOC4, NPM2, NRSN2, NSFL1C, NSUN5, NUAK2, NUCLEOLIN, NUDT14, NUMA1, NUP188, NXF1, NXN, OBSL1, ODF2, OGDH, ORAI1, OS9, OSBP2, OSBPL5, OTUD5, OXCT2, OXER1, P2RY11, PABPC4, PACS1, PACS2, PACSIN3, PAK6, PANK2, PAQR7, PATZ1, PBDC1, PC, PCBP1, PCBP4, PCIF1, PCNX3, PDIA2, PDIA5, PDK2, PDZD4, PDZD7, PEBP1, PELI3, PELP1, PEPD, PEX11G, PEX16, PEX6, PFAS, PFKL, PHF13, PHRF1, PI4K2A, PIAS4, PIGS, PIGT, PIM3, PIN4, PIP5K1C, PITPNM1, PKD1, PKN1, PKP3, PLAGL2, PLBD2, PLCB3, PLCD1, PLCG1, PLD2, PLD6, PLEKHG4B, PLEKHG5, PLEKHJ1, PLEKHM2, PLIN3, PLOD3, PLPP2, PLPPR2, PLXNA1, PLXNA3, PLXNB1, PLXNB2, PLXNB3, PML, PNMA8B, PNN, PNPLA6, PODXL2, POFUT2, POLDIP3, POLG, POLR2A, POLR2E, POLR3H, POLRMT, POM121C, POMGNT2, POMT2, PPAN, PPARD, PPIL2, PPM1F, PPP1R10, PPP1R3F, PPP1R9B, PPP2R5B, PPP6R2, PPRC1, PRAF2, PRAG1, PRKACA, PRKAR1B, PRKCSH, PRMT2IP, PROSER2, PROSER3, PRPF40B, PRPF6, PRR14, PRR22, PSMF1, PSPN, PTBP1, PTDSS2, PTK7, PTPN23, PTPRA, PTPRF, PWP2, PWWP3A, PXN, PYCR2, PYGB, QRFP, QRICH2, QTRT1, R3HDM4, RAB11B, RAB11FIP3, RAB11FIP5, RAB35, RAB3D, RAB8A, RABGEF1, RABGGTA, RABL2B, RAD9A, RADIL, RAI1, RALY, RANBP3, RASAL1, RAVER1, RBBP8NL, RBCK1, RBM10, RBM14, RBM15B, RBM38, RBM4B, RCC1L, REG1A, RELA, RELB, REPIN1, RETSAT, REXO1, RFX1, RGS12, RHBDD3, RHBDF2, RIC8A, RILPL1, RIOX1, RITA1, RNF10, RNF123, RNF126, RNF187, RNF215, RNF220, RNF39, RNF40, RNF44, RNH1, RNPS1, ROBO3, RPAP1, RPS6KA4, RPTOR, RRBP1, RRP1, RRP12, RRS1, RTF2, RTL8C, RTN4R, RUSC1, RUSF1, SAFB, SAFB2, SAMD1, SAP30BP, SARS2, SART1, SART3, SBF1, SBNO2, SCAMP2, SCAMP4, SCAP, SCYL1, SEC61A1, SELENON, SELENOO, SEMA4C, SEMA6C, SEPHS2, SEPTIN9, SESN2, SETD1A, SETD1B, SF1, SF3A2, SF3B2, SFPQ, SFXN5, SGF29, SGTA, SH2B2, SH2D3A, SH3BP4, SH3BP5L, SH3GL1, SHANK3, SHB, SHISA5, SHMT1, SIN3B, SIPA1L3, SIRT6, SIX5, SLC12A9, SLC16A13, SLC19A1, SLC22A17, SLC25A1, SLC25A22, SLC25A42, SLC27A3, SLC29A2, SLC2A4, SLC35A2, SLC35A4, SLC35H1, SLC38A12, SLC38A7, SLC39A13, SLC39A3, SLC44A2, SLC4A2, SLC4A3, SLC66A2, SLC6A9, SLC8B1, SLC9A1, SLX9, SMARCA4, SMG5, SMIM10L2B, SMPD4, SMTN, SNAPC2, SND1, SNRNP35, SORBS3, SOX12, SP2, SPATA2, SPATA33, SPATC1L, SPEG, SPIN2B, SPINT1, SPPL2B, SPRYD3, SPTBN2, SRC, SREBF1, SREBF2, SRF, SRRT, SSBP3, SSBP4, SSH3, ST14, STAP2, STARD3, STK11, STK11IP, STK35, STK40, STX4, STXBP2, SUGP1, SUN2, SWSAP1, SYN1, SYNGAP1, SYT3, SYVN1, TAB1, TAF6L, TAOK2, TARDBP, TATDN2, TBC1D10B, TBC1D20, TBC1D22A, TBC1D25, TBKBP1, TBX6, TCEA2, TCEAL4, TCF3, TCF7L1, TCHP, TCOF1, TEAD3, TECPR1, TEF, TEKTIP1, TESK1, TEX261, TFCP2, TFE3, TGFBR3L, THAP4, THAP7, TIAM1, TICAM1, TIPE1, TJAP1, TKFC, TLE3, TLE5, TLNRD1, TM9SF4, TMEM102, TMEM109, TMEM115, TMEM121, TMEM138, TMEM184B, TMEM198, TMEM201, TMEM214, TMEM230, TMEM259, TMEM278, TMEM38A, TMEM39B, TMEM63B, TMEM81, TMEM94, TMIE, TMPRSS13, TMUB2, TNFSF9, TNIP2, TNK1, TNK2, TNNI1, TNPO2, TNPO3, TNRC18, TOLLIP, TOM1L2, TOP3A, TP53, TP53I13, TP53INP2, TPD52L2, TPGS1, TRABD, TRAPPC12, TRAPPC14, TREX2, TRIM11, TRIM62, TRIM65, TRIOBP, TRIP10, TRIP6, TRMT1, TRMT2A, TRMT61A, TRMU, TRPC4AP, TSC2, TSC22D4, TSPEAR, TSR1, TSR2, TSSC4, TSSK6, TTC31, TTLL1, TTYH3, TUBB8B, TUBGCP2, TUSC1, TXNRD2, TYK2, UBA1, UBE2O, UBL7, UBOX5, UBTF, UBXN6, ULK1, ULK3, UNC119B, UNC45A, UNK, UPF1, UQCC1, URGCP, USB1, USP11, USP19, USP35, UTP14A, VAC14, VEGFB, VMA22, VPS16, VPS18, VPS37B, VPS37C, VPS51, VWCE, WBP2, WDR13, WDR18, WDR6, WDR81, WDR83, WDR91, WHRN, WIZ, XAB2, XPO6, XYLT2, YJU2, YJU2B, ZBTB12, ZBTB39, ZBTB4, ZBTB42, ZBTB7A, ZC3H18, ZC3H4, ZC3H7B, ZCCHC3, ZDHHC1, ZDHHC18, ZDHHC24, ZDHHC8, ZFPM1, ZFYVE21, ZMIZ2, ZNF133, ZNF202, ZNF212, ZNF219, ZNF282, ZNF296, ZNF316, ZNF317, ZNF324, ZNF335, ZNF341, ZNF343, ZNF358, ZNF384, ZNF385C, ZNF395, ZNF408, ZNF414, ZNF425, ZNF48, ZNF500, ZNF512B, ZNF513, ZNF589, ZNF598, ZNF646, ZNF653, ZNF668, ZNF672, ZNF710, ZNF74, ZNF740, ZNF747, ZNF764, ZNF768, ZNF775, ZNF777, ZNF783, ZNF786, ZSWIM1, ZSWIM3, ZSWIM4, ZSWIM8, ZSWIM9
Column: 13062_2025_598_MOESM2_ESM.xlsx-Table_S8-clst_6

Genes (1269): ABAT, ABCA3, ABCB4, ABCC3, ABCC6, ABCD3, ABHD14A, ABHD14B, ABO, ACAA1, ACAD8, ACADSB, ACAT1, ACBD4, ACE2, ACHE, ACKR2, ACMSD, ACO1, ACOT1, ACOT2, ACOT4, ACOX2, ACOXL, ACSF2, ACSL5, ACSM1, ACSM3, ADAM15, ADAP1, ADCY9, ADGRD1, ADGRF1, ADGRF5, ADGRG6, ADPRHL1, ADRA1B, AGA, AGER, AGFG2, AGPAT2, AGR2, AGR3, AGT, AGTR2, AHCYL2, AK1, AKTIP, ALB, ALDH2, ALDH3B1, ALDH6A1, ALDH7A1, ALDOB, ALG1, ALKAL1, ALOX15B, ALPG, ALPK3, ALPL, ALPP, AMBP, AMIGO2, ANG, ANKDD1B, ANO3, ANO5, ANXA11, ANXA4, ANXA9, AOC1, AP1M2, APLP2, APOBEC2, APOH, AQP1, AQP3, AQP4, AQP5, AQP7, ARFGEF3, ARHGAP40, ARHGAP42, ARHGAP44, ARHGEF38, ARMC9, ARRB1, ARRDC3, ARSD, ARSH, ARSL, ARX, ASAH1, ASB4, ASB9, ASCL5, ASL, ASPHD1, ASRGL1, ASS1, ATAD3C, ATOH8, ATP10B, ATP11A, ATP13A4, ATP1B1, ATP2C2, ATP4B, ATP6V0A4, ATP8A1, AZGP1, AZIN2, AZU1, B3GAT1, B3GNT3, B3GNT6, B3GNT7, B3GNT8, BAAT, BCAM, BCAS1, BCL2L15, BCO1, BDH2, BEAN1, BHLHA15, BHMT2, BICDL2, BKGD, BLVRA, BMF, BMP3, BMP5, BOK, BORCS7, BPIFA2, BRINP1, BSPRY, BTBD9, BTC, BTD, C11orf86, C16orf89, C1GALT1C1, C1QL2, C1orf116, C1orf198, C1orf210, C2CD4A, C2CD4B, C2CD4D, C2orf15, C3orf18, C4A, C4BPA, C4BPB, C4orf33, C5, C5AR2, C8B, C8orf34, C8orf48, C9orf152, CA13, CABLES1, CABP4, CACFD1, CACNA1D, CACNA2D2, CADM1, CADPS2, CALCR, CAPN13, CAPN2, CAPN5, CAPN8, CAPN9, CARNS1, CASD1, CASP6, CAT, CATSPERB, CATSPERG, CCDC107, CCDC125, CCDC149, CCDC68, CCND1, CCND3, CCNI2, CCNJL, CCNP, CCPG1, CCR10, CD151, CD2AP, CD302, CD46, CD55, CD63, CD99L2, CDH15, CDK2AP2, CDKL2, CDS1, CEACAM1, CEACAM5, CEACAM6, CEACAM7, CEBPD, CELF4, CELF5, CEP112, CEP15, CERKL, CFAP221, CFB, CFI, CFTR, CGN, CGNL1, CHAD, CHDH, CHIA, CHKA, CHRD, CHRNB1, CIROZ, CISH, CITED2, CKM, CKMT2, CLCF1, CLCNKB, CLDN18, CLDN2, CLDN23, CLDN3, CLDN4, CLDN6, CLDN7, CLDN9, CLIC3, CLIC6, CLPSL1, CLPSL2, CLTRN, CLUL1, CMPK1, CMTM8, CNGA3, COBL, COL4A3, COL4A4, COX16, CP, CPAMD8, CPB2, CPEB4, CPLX1, CPM, CPNE4, CRACDL, CRACR2B, CRB3, CREB3L1, CREB3L2, CRIP1, CRIP2, CRLF1, CRTAC1, CRY2, CRYGN, CRYM, CRYZ, CSPG5, CST3, CST5, CT83, CTH, CTSE, CTSH, CXCL17, CXCL2, CXXC4, CXXC5, CYB561, CYB561D2, CYB5A, CYB5R1, CYP24A1, CYP2J2, CYP4B1, CYP4V2, CYSTM1, CZIB, DAAM2, DAP, DAPK1, DAPK2, DBNDD1, DCDC2, DDAH1, DDIT4L, DELE1, DEPTOR, DESI1, DGCR6, DHDH, DHRS12, DHRS7, DHRS7B, DIO1, DIPK1B, DIRAS1, DIRAS3, DISP1, DLC1, DMBT1, DMGDH, DMRTA1, DNAH2, DNAH5, DNAJB13, DNAJC12, DNAJC15, DNAJC22, DNAJC28, DNAJC3, DNALI1, DNTTIP1, DOCK5, DOK4, DOK7, DPP10, DPP4, DPY19L1, DPYSL2, DRAM1, DRC8, DRGX, DTX4, DUSP22, DUSP4, DUSP6, DYRK3, ECHDC3, EEF1A2, EFCAB14, EFCC1, EFHD1, EFNA2, EFNA5, EFR3B, EGFL7, EIF4EBP3, ELANE, ELAPOR1, ELF3, ELF5, ELFN2, EMB, ENAM, ENPP3, ENPP4, ENPP5, ENTPD8, ENTREP1, EPB41L5, EPCAM, EPDR1, EPHA10, EPHX3, EPHX4, EPOR, EPS8, EPS8L2, ERBB2, ERBB3, ERFL, ERGIC1, ERICH2, ERLN, ERN1, ERN2, ERP27, ERRFI1, ESYT3, EVA1A, EZR, FA2H, FAAH, FAAH2, FAIM2, FAM107B, FAM13A, FAM149A, FAM167A, FAM174B, FAM177A1, FAM177B, FAM178B, FAM184A, FAM3B, FAM8A1, FAXDC2, FBXL16, FBXO16, FCHO2, FGF18, FGF9, FGFRL1, FGG, FHIT, FHOD1, FICD, FILIP1, FITM2, FLRT3, FMN1, FMO5, FN3K, FNBP1L, FNIP2, FOLR1, FOXA1, FOXA2, FOXA3, FOXB1, FOXD2, FOXP1, FRAT1, FRMD5, FRMPD3, FSCN2, FUT2, FUT3, FUT6, FXYD4, FYCO1, FZD5, GAB2, GABBR2, GADD45G, GAL3ST1, GALE, GALM, GALNT10, GALNT12, GAS2, GCKR, GCNT3, GDE1, GDF15, GDPD1, GDPD3, GET1, GFRA3, GGCX, GGTLC1, GGTLC2, GHDC, GJB1, GKAP1, GKN2, GLB1, GLB1L2, GLB1L3, GLCCI1, GLIS3, GLOD5, GLRB, GLTPD2, GMPPB, GNA14, GNMT, GNPTG, GOLGA7B, GOLM1, GOLT1A, GPC4, GPC5, GPD1L, GPR160, GPR39, GPRC5A, GPRC5C, GPRIN2, GRAMD1A, GRAMD2A, GRAMD2B, GRB14, GREM2, GRID2IP, GRIN1, GUCA2A, GUCY2D, GUSB, GYG2, HABP2, HAL, HAVCR1, HCAR1, HDAC11, HECW2, HES6, HEXA, HGD, HHIPL2, HHLA2, HID1, HKDC1, HLF, HMGB3, HMGCL, HMGCS2, HNF1B, HNF4G, HOPX, HOXD1, HP, HPCAL1, HPCAL4, HPGD, HPN, HS3ST1, HS6ST2, HSBP1L1, HSD17B11, HSD17B6, HSD3B7, HSDL2, HSPB9, HTR3A, ICA1, ICAM5, IDNK, IER5, IFT57, IGFALS, IGFBPL1, IGIP, IL17RB, IL17RC, IL17RE, IL37, IL6R, IL6ST, ILDR1, IRX1, IRX2, IRX3, IRX5, ITGA3, ITGB6, ITIH2, ITPKA, ITPRID1, IYD, IZUMO2, JADE1, KAZALD1, KBTBD11, KBTBD12, KBTBD3, KCNG2, KCNJ11, KCNJ15, KCNK15, KCNK5, KCNQ1, KCNQ3, KCNS3, KCTD14, KCTD21, KHDRBS2, KHDRBS3, KIAA0319L, KIF12, KIF13B, KIFC3, KISS1, KISS1R, KIT, KITLG, KLB, KLF15, KLHDC1, KLHDC7A, KLHDC8B, KLHDC9, KLHL30, KLHL35, KNDC1, KPNA7, KRT18, KRT7, KRT86, KRTAP5-1, LACTB2, LAMP3, LCN2, LDHD, LFNG, LGALS3BP, LGALS4, LGSN, LHFPL3, LIF, LIFR, LIMCH1, LIMD1, LINGO4, LIPH, LLGL2, LMBRD1, LMF1, LMO3, LMO7, LMTK1, LOC102724197, LONRF3, LPCAT1, LPIN2, LRATD2, LRG1, LRMDA, LRP10, LRP2, LRRC20, LRRC26, LRRC27, LRRC31, LRRC36, LRRC52, LRRC75A, LRRIQ4, LRRK2, LRRN4, LTA4H, LTK, LY6G5C, LYPD1, LZTS3, MAB21L4, MACC1, MACO1, MACROD2, MAGED2, MAGEE2, MAGI3, MAGIX, MAJIN, MAL2, MALL, MALRD1, MANEAL, MAOA, MB, MBIP, MCEE, MCU, ME3, MECOM, MEGF11, MESP1, MFSD2A, MFSD6L, MGLL, MGMT, MGRN1, MGST1, MIEF2, MINDY1, MIOX, MISP, MISP3, MKRN2OS, MLLT3, MLPH, MMEL1, MMP15, MMP24, MMP28, MNX1, MOAP1, MORN4, MOSPD1, MPP7, MPZL3, MRGPRE, MROH6, MRPS6, MS4A15, MSLN, MSRA, MSRB2, MST1R, MTARC2, MTHFR, MTMR11, MTURN, MTUS1, MUC1, MUC20, MUC21, MUC22, MUC3A, MUC4, MUC5B, MUC6, MUCL3, MVP, MXD4, MYBPH, MYBPHL, MYMX, MYO5C, MYO6, MYOF, MYOZ1, MYRF, MYRIP, NAGS, NAPSA, NAT1, NAT2, NCMAP, NCOA7, NDNF, NECAB3, NFE2, NHERF2, NINJ2, NKX2-1, NMNAT2, NOD1, NOSTRIN, NOX1, NPC2, NPTX1, NR0B2, NR3C2, NRGN, NSUN7, NT5C1A, NUCB2, NUP210L, NYAP2, OAZ3, OCEL1, OCIAD2, OCLN, OIT3, OLIG1, ONECUT1, OPN3, ORM1, ORM2, ORMDL3, OSMR, OTULINL, OVGP1, OVOL2, OXT, P2RX4, P4HTM, PAEP, PAFAH2, PALM3, PAM, PARD6B, PARM1, PARP3, PBLD, PBXIP1, PCBD1, PCDH1, PCDHA11, PCDHA12, PCDHAC1, PCDHAC2, PCP4, PCP4L1, PCSK1N, PCTP, PDE4D, PDE9A, PDZK1IP1, PEBP4, PECR, PEX11B, PGAP3, PGAP6, PGBDF, PGC, PGCKA1, PGPEP1, PHACTR3, PHC2, PHETA1, PHLDA2, PHYH, PHYHD1, PIGR, PIP5KL1, PITPNC1, PLA2G10, PLA2G12B, PLA2G1B, PLA2G2C, PLA2G4A, PLAAT3, PLAAT5, PLCH1, PLD5, PLEKHA6, PLEKHB1, PLIN5, PLLP, PLS1, PMEL, PMM1, PNKD, PNMA2, PNMA6A, PNMT, PNPLA2, POLD4, POLR3GL, PON1, PON2, PON3, PPP1R12B, PPP1R14D, PPP1R1B, PPP1R3B, PPP1R3C, PPP1R9A, PRDM16, PRKAB1, PRKAG2, PRKCD, PRKCZ, PRMT8, PRODH, PRR13, PRR15L, PRR36, PRRT1B, PRSS16, PRSS8, PRTG, PSORS1C1, PTER, PTP4A2, PTP4A3, PTPMT1, PTPN18, PTPRE, PTPRU, PTTG1IP, PWWP3B, PXMP4, PYROXD2, QPRT, QSOX1, RAB17, RAB19, RAB25, RAB27A, RAB27B, RAMP1, RANGRF, RAP1GAP, RAPGEF2, RAPGEF3, RARA, RASD1, RASEF, RASGRF1, RASSF7, RBKS, RBM47, RBMS2, RBPMS, RBPMS2, REEP5, REEP6, REPS2, RFK, RGL3, RGN, RGS17, RHCE, RHOB, RHOBTB2, RHOU, RHPN2, RILP, RIMS3, RMDN2, RNASE1, RNASE4, RND1, RNF128, RNF145, RNF148, RNF180, RNF212, RORB, RORC, ROS1, RPH3AL, RPS27L, RPS6KA2, RTN4RL2, RWDD2A, S100A10, S100A13, S100A6, S100P, SACK1E, SAMD10, SAMD13, SAR1B, SBK3, SCCPDH, SCEL, SCGB3A2, SCIN, SCN1B, SCN4A, SCNN1A, SCNN1B, SCNN1G, SCP2, SCTR, SDC4, SDR16C5, SDSL, SEC14L4, SEC14L6, SELENBP1, SELENOW, SEMA3B, SEMA3E, SEMA4G, SERINC1, SERPINA1, SERPINB1, SERPINB6, SERPIND1, SERPINF2, SEZ6L2, SFTA2, SFTPA1, SFTPA2, SFTPB, SFTPC, SFTPD, SGK2, SGMS2, SGPP1, SGPP2, SGSM1, SH2D4A, SH3BGRL2, SH3RF1, SH3YL1, SHANK2, SHC2, SHC3, SHE, SHF, SHH, SHISA3, SHISA4, SHROOM1, SHROOM3, SIAE, SIGIRR, SIK1, SIL1, SIRT4, SLAIN1, SLC13A2, SLC13A3, SLC16A12, SLC16A4, SLC16A5, SLC16A7, SLC1A1, SLC1A7, SLC22A3, SLC22A31, SLC25A16, SLC25A20, SLC25A23, SLC25A35, SLC25A37, SLC25A4, SLC26A9, SLC27A2, SLC28A2, SLC30A2, SLC34A2, SLC35A1, SLC35C1, SLC37A1, SLC39A8, SLC41A2, SLC43A1, SLC43A3, SLC44A3, SLC44A4, SLC46A1, SLC46A2, SLC49A3, SLC4A4, SLC4A5, SLC51B, SLC5A2, SLC5A5, SLC60A1, SLC67A1, SLC68A1, SLC6A14, SLC6A20, SLC6A3, SLC7A10, SLFN13, SMARCD3, SMCO4, SMIM1, SMIM14, SMIM22, SMIM31, SMPDL3B, SNED1, SNRPN, SNTB1, SNX14, SNX21, SNX25, SNX30, SORBS2, SORCS2, SORT1, SOWAHB, SP5, SPACA4, SPATA6L, SPATA7, SPDEF, SPINK1, SPINK13, SPINK14, SPINK2, SPINK4, SPIRE2, SPMIP8, SPNS2, SPP2, SPRING1, SPRY2, SPSB2, SPTB, SPTLC3, SRCIN1, SRD5A3, SRI, SRMS, ST3GAL5, ST6GALNAC1, ST6GALNAC4, ST7, STARD10, STBD1, STEAP4, STK32A, STK32C, STN1, STRADB, STS, STX19, STXBP1, SUCLG2, SULT1A1, SULT1A2, SULT1C2, SUMF1, SUOX, SUSD2, SVIP, SYBU, SYNDIG1L, SYNE1, SYNE4, SYNGR4, SYT12, SYT17, SYT7, SYTL3, TAPT1, TAS1R1, TBC1D24, TBC1D30, TBX15, TC2N, TCAIM, TCEA3, TCIM, TCN1, TCTA, TDRD1, TDRD10, TDRKH, TDRP, TEC, TEKT5, TENT5A, TESC, TFCP2L1, TFPI, TFPI2, THEM5, TJP3, TLCD4, TLE2, TLE6, TM4SF4, TM7SF2, TMBIM4, TMC4, TMC5, TMCO4, TMED6, TMEM108, TMEM125, TMEM132D, TMEM139, TMEM144, TMEM150A, TMEM163, TMEM184A, TMEM192, TMEM213, TMEM217, TMEM219, TMEM233, TMEM243, TMEM45B, TMEM50B, TMEM53, TMEM59, TMEM59L, TMEM61, TMEM62, TMEM63A, TMEM92, TMEM98, TMPRSS2, TMPRSS6, TMT1B, TNFRSF10C, TNFSF13, TNFSF15, TNNC1, TNNC2, TOB1, TOM1, TOR4A, TOX3, TP53I11, TP53I3, TPCN1, TRAK2, TRAM1, TREH, TREM1, TRIB1, TRIM31, TRIM47, TRIM5, TRIM54, TRIM8, TRIQK, TRNP1, TRPM8, TSPAN12, TSPAN13, TSPAN15, TSPAN3, TSPAN8, TST, TTC38, TTC39A, TTC9, TXNDC11, UBE2D4, UBL3, UBTD1, UBXN10, UCN3, UGT2B15, UMAD1, UNC13B, UNC5CL, UNC93B1, UPK3A, UPP1, USP27X, USP44, VAMP2, VAMP8, VEPH1, VIPR1, VIPR2, VKORC1L1, VPS35L, VSIG1, VSIG2, VSTM2L, VWA1, VWA2, VWA5A, VWA7, WDR25, WDR86, WFDC10B, WFDC13, WFDC2, WFDC3, WTIP, WWC1, XAGE2, XBP1, XDH, XK, XKR8, XKR9, XKRX, YBEY, YIPF1, YPEL1, YPEL3, ZBTB18, ZCCHC12, ZDHHC15, ZDHHC16, ZDHHC21, ZDHHC9, ZFP2, ZMYND12, ZNF19, ZNF214, ZNF239, ZNF385B, ZNF396, ZNF467, ZNF540, ZNF541, ZNF597, ZNF608, ZNF69, ZSCAN16, ZSWIM5, ZSWIM7
Column: 13062_2025_598_MOESM2_ESM.xlsx-Table_S8-clst_7

Paper: PMC11753169 (part 7 of 12)
